Paper: PMC9065044
Gene lists read by software from the paper's tables and supplementary files (Rummagene). Names were converted to human gene symbols, whatever the organism studied; row order is not kept.

Column: 41419_2022_4857_MOESM17_ESM.docx-0-Primer_set; 41419_2022_4857_MOESM2_ESM.docx-3-Primer_set
Caption: Mix (Vazyme Biotech Co., Ltd). The corresponding primer sequences were listed in Supplementary Table **4**  Supplementary Table 4
Genes (8): ENO1 ENO2 GAPDH HIF1A PDK1 POU6F1 PRKCB RORA
